Gene lists read by software from the paper's tables and supplementary files (Rummagene). Names were converted to human gene symbols, whatever the organism studied; row order is not kept.

Genes (133): PSMB8 BCL2L14 CP GBP1 DTX3L IFIH1 TMEM229B IFI27 OAS1 ISG15 BST2 BTN3A2 DHX58 ACE2 CMTR1 APOL1 TRAFD1 CCDC68 B2M IFI6 GBP2 KLHDC7B IFIT3 MUC13 PSMB9 NUB1 TMSB10 APOL6 PLAAT4 ARHGAP20 CFH HDAC9 RFX5 RHBDF2 TRIM14 APOL2 PARP14 IL15 IRF1 PSME2 RNF114 FBXO6 OASL STAT2 DDX60 PML ANGPTL1 BTN3A3 PSME1 TRIM31 CNDP2 NOX1 HGD ERAP2 SLFN5 HLA-F TRIM22 EIF2AK2 TRIM21 PARP12 GCH1 PSMB10 BIRC3 LHFPL1 TAP1 TRANK1 WDFY1 ZC3HAV1 RIGI BATF2 HERC5 SECTM1 SHFL UBE2L6 HERC6 IFI44 BTN2A2 C3 WARS1 XPNPEP1 FRMD3 IFI35 TLR3 OPTN TRIM5 HDX ADAR IFIT1 TGM2 SP100 PLSCR1 HLA-E PLEKHG1 NLRC5 MCUB GSDMB XAF1 TNFSF10 SP110 HLA-A HLA-B RTP4 SAMD9L MX1 RUFY4 RNF213 ETV7 BTN3A1 OAS2 CMPK2 HFE SLC25A28 MET IFIT2 STAT1 BCL2L15 NMI EPSTI1 PARP9 CALCOCO2 TAPBP LAP3 OAS3 IFI44L RSAD2 ACY3 ZNFX1 GBP3 SPATS2L ANKFY1 TRIM38 IFIT5 CASP7
Column: 41598_2022_17832_MOESM2_ESM.xlsx-Table_S2-Gene_Lists-Supplementary_Table_2_Gene_modules_containing_ACE2_TMPRSS2_and_CTSL_in_nose_and_bronchus
Caption: Supplementary Information 2

Genes (849): ENG KCNJ15 EDN1 TENT5A CD83 PFKFB4 INKA2 FCHO1 DOCK11 TM6SF1 NOD2 LILRA2 NFIL3 ERC2 FAM78A TASL LITAF PPP1R3B PRR13 ZNF648 HLA-DOB CSGALNACT2 SLC43A3 RAB8B LIN7A RAMP1 NETO2 PTAFR CHI3L1 CSF1 ERMN STK10 ZBP1 EPHB1 HHEX TMC8 EMILIN2 AGER RELL1 RINL LCP1 GINS4 TMEM185B NLRP3 ELMO1 GNG7 IL1RAP COXFA4L3 TLN1 STAT5B CYBA APOE KLF2 GMIP TNFSF15 ACRBP STMN3 ADGRE2 RNF24 IRAG2 STAT5A SLC31A2 BATF PELI2 PLXNC1 TMEM140 ARHGAP45 SAA1 PHF21A EXOSC4 TRIM69 GLIPR1 ZC3H12D ALOX5 TRPV2 ZFP36L1 P2RY8 IRF4 IPCEF1 G0S2 SPIB CD48 ARHGEF2 HCAR3 CXCR4 FAM53C MTNR1A CLEC7A NAGK SVIL TGFBR2 PDLIM7 RASSF4 RNASET2 MICB MME SIRPB2 GNGT2 BID IFITM2 PLIN2 NABP1 MGAM MYADM THBS1 CST7 H3-3B HK3 CARD8 LIF SIPA1 SDS LGALS2 CXCR2 IL4I1 IKBIP SELL RARRES1 GMFG TACC3 GAPT NR4A3 P2RY14 LIMK2 CD300A DYSF CHST15 HAPLN3 PLAGL1 LST1 DGKG ITGB2 PYGL CASS4 CSGALNACT1 ERP27 LSP1 ASF1B OSMR ICAM2 RHOH RELT TGFB1 MCEMP1 PAG1 CLEC4A CD37 FGD2 SERPINA1 MFNG STARD8 IGSF6 SCARF1 SYK ARHGAP25 WDFY4 DOC2B DOCK8 BMX NEDD9 APOBR RBP7 CYTH4 ABCC2 VNN2 TLE3 CYTIP RGS14 CHST11 NPC2 CCL20 TMEM119 TNFRSF9 CGAS S100A7A SAMSN1 KBTBD11 TRAF1 MAP3K3 NLRP1 GPR183 TNFSF8 LPIN2 AP1S2 PSTPIP2 MSRB1 CMTM2 GAB3 SPP1 CXCL1 TMEM176B SNX10 AGAP2 STC1 FPR1 PIK3R5 BCAT1 PRDM8 PLD4 PLB1 CBFA2T3 CEBPD HCAR2 SP140 CXCR1 TLE4 CARD11 PROK2 TREM1 TIMP1 CRISPLD2 CCR3 PRKCB REM2 GAB2 SLC24A4 PPIF ZFAND3 IFFO1 IKZF1 TNFRSF1B CHI3L2 PALD1 QPCT KBTBD8 MPZ PPM1M NHSL2 SLC15A3 TTC7B IL1A PLXND1 SPDYA RAB33B GPR68 KCNAB2 NAIP IL17RA LILRB1 RASSF2 ADGRG3 C4BPB MYO1G TNFAIP6 SELPLG MBP NCF4 FCGRT MARCKSL1 SIGLEC1 NCOA7 GRINA ACTN1 SH2D2A KDM6B FOLR3 TLR8 TNFSF13B CCL2 SEMA6B P2RY13 FGL2 DENND1C CTSL TIAM2 TYROBP NCR1 FMNL1 TXK FPR2 MMP25 FLT1 NDEL1 IFNGR2 SLC25A37 IL2RG UNC13D RIPOR2 ARID5A FFAR2 DUSP2 NOP10 DENND1A COL17A1 THEMIS2 LRRC25 EXTL3 PILRA CCR1 VIM RGS10 MAP1LC3B LILRB2 HVCN1 CXCL6 DAPP1 WIPF1 CXCL8 HLA-C PTGS2 SH3TC2 ICAM3 CD69 RGL4 HLX RAP1GAP2 PHF19 PLCB2 PTP4A3 ST3GAL2 CMTM3 SERPINB9 CYRIA ZEB1 ATG16L2 AMPD2 ALDH1A2 GLT1D1 RUNX3 FTL TTYH2 SPI1 CXCL2 EVI2B TRIB1 BST1 BTG2 FLT3 CREM RGS2 LPCAT1 AKIRIN1 CCR7 OPRL1 PLIN4 BIN2 MPP1 NEIL3 TPP1 TNF HAPSTR1 NFKBIZ CTLA4 CD300LF PIP4P2 CARD16 GIMAP4 CEBPB DGAT2 PLCG2 HIP1 LMNB1 BTNL8 PDZK1IP1 RILPL2 FLNA MCL1 JMJD6 VAV1 NFAM1 MGAM2 CCN3 ELF4 PADI4 SEC14L1 SMPDL3B GPR84 ARSB ARHGAP31 IL1R2 CALHM6 AQP9 LILRA5 SLC15A4 MAP4K4 FAM209A CD53 EVI2A SOCS2 NCKAP1L SCN1B TRIM25 KMO C4BPA MMD E2F3 HCLS1 GNA13 DOCK2 CDC42EP3 CACNA1E LRFN1 ADA NLRP12 MNDA NINJ2 AFF2 SGTB DOCK4 TNFSF14 ADAM19 RESF1 CD209 HDAC4 RGS16 RUBCNL PFKFB3 JAML MLKL SH3KBP1 STK4 CDA VSIG4 TLR2 PIK3CG TDRD9 OLFML2B PDE1B OLFML3 LOXL3 ACTB PLEKHG2 IFITM3 ACAA2 HCK TECPR2 LAT2 PPP1R15B DENND5A OSCAR CPA3 HELB TNIP3 DDX60L FUOM RAC2 ZBTB34 TSPAN32 CR1 APBB1IP GPR65 AIM2 CD1D SORL1 FES APOC1 GNAI2 SLC2A3 SOCS3 DDIT3 RENBP CHRNA10 SLCO3A1 SERPINB4 PHACTR1 PGS1 GPSM3 TBC1D1 ZNF831 MSN RNF122 FERMT3 C3AR1 CD14 CD177 GCA BMP6 SLA SLC6A20 PTPRC PYGM FGR ADGRE1 MTHFD2 FHL3 RNF144A SMAP2 PLEK FCAR SIRPA P2RX1 STK40 CEACAM4 JOSD1 TRPM2 CCR2 ICAM4 HAL APOBEC3A TMEM71 USP32 CSF3 TCAF2 CD28 MSL1 WWC3 TNFRSF10D ARHGAP26 IRF2 CA4 CLEC5A IL1B MS4A14 PREX1 GLRX TBXAS1 NFKBID CSF3R TAGLN2 TYMP ADGRG5 SIGLEC7 GZF1 CCRL2 ARHGDIB GCM1 CLEC12A SSH2 FTH1 EMP3 ARHGAP4 SLC26A8 UPB1 GBP5 RASGRP4 CELF2 CORO1A BPI ID2 CD300E CHRNE PEAK3 FOLR2 RFLNB ASTL GLA RARA KLHL15 IL6R RHOG ACTBL2 MX2 TREML2 IDO2 SLC22A1 CPPED1 STX11 LAPTM5 CD274 PSTPIP1 AOC3 MICAL1 MMP9 ALPL ZNF281 MYBPC3 NAMPT PIK3AP1 PTGS1 SLC43A2 HLA-G ADGRE5 PTP4A2 C1orf162 SLC9A3 CLEC10A LDLRAD3 SLC19A1 PLXDC2 FRY SASH3 EGLN1 FCER1G CEACAM3 IL2RA CALHM2 NIBAN1 MBOAT7 TSC22D3 SERPINE2 RGS1 TSEN34 RNF19B MYO1F XPO6 PHOSPHO1 MOB3A IRAK3 SLC16A6 CASP5 S100B MS4A1 DTNBP1 CFD FNDC3B VNN1 NRBF2 PGGHG WAS TNFAIP3 C16orf54 FCGR2B EGR1 EGR3 RNASE1 LSMEM1 SHC4 GRAMD1A FYB1 RNF166 NFKBIE DOK2 PADI2 PPCDC GRAP PDE2A LILRA1 KLF6 CSF2RA BCL2A1 PNRC1 FLI1 EOMES PIM2 PDE4B ARHGAP9 CREB5 ACAP1 JAKMIP2 OLR1 PTK2B DEPP1 F5 RGS18 FCN1 ACSL1 KCNE4 STAT3 SH2D3C PIK3CD PLAUR NPL FGD3 NRM ICAM1 ZNF276 TRAF3IP3 UBALD2 LILRB3 DOCK5 CXCL13 USB1 FCMR CBL MILR1 SUSD3 CLIC4 RCSD1 ZDHHC18 SUCNR1 MEI1 CXCL3 NLRC4 FNBP1 THBD EGR2 CD300LB PDE3B TMEM156 IGF2R SLC2A6 SIGLEC9 HRH2 CDC42 ETS2 MMP19 FUT7 SLC2A14 CD300C MAST3 RASSF3 RAB32 SOD2 CASP4 SOCS1 AP5B1 KLF10 CPED1 ASAP1 DOK3 CHSY1 LCP2 ST6GALNAC3 SLC8A1 CD22 CLEC4E CFP DUSP6 CD1C CXCR3 ZNF438 PPP1R10 XYLT1 FCGR2A RAB29 ITGAM CX3CR1 MEGF9 LY96 MEF2C DPEP2 SPRR2F ADAM8 ADCY7 SMCHD1 CTSZ FAR2 DDIAS SH2B3 VASP TPM3 PDCD1 CD55 JAK3 TOMM40L FOS COTL1 PPP1R15A PXN NLRP6 IL18RAP BTK NCF2 ALOX5AP PARVG FCGR3A ABTB1 KIAA0040 SERPINB1 NAGS SKAP2 NUMB SIK3 LAG3 TAGAP PRAM1 ITGAL ZEB2 ARL11 SH2B2 ARHGAP15 ARAP1 LMO2 MEFV RNF149 ITGA5 LRRK2 GK3 CD72 SLC16A10 SULT1B1 RAB20 TGFBI SIGLEC10 DENND3 KIF21B SRGN IL10RA CDH23 PTPN6 C5AR1 CISH RELB PPP1R18 TPK1 CSF2RB BEST1 DPYSL2 ZNF200 PLEKHO1 LYN TNFRSF10C FLOT2 SLC1A3 NTNG2 TBL1X GPR132 FLOT1 DRAM1 S100A12 PTPRE SPOCD1 CLEC4D INPP4A RCN3 RPS6KA1 CD93 PTPN7 C2CD4A SNRK IL12RB1 EPB41L3 GNG2 RASGRP2 TMEM176A CLEC1A IL18R1 CNN2 ANTXR2 EPS8L3 NFE2 CLIC1 SLC7A7 ARRB2 SNX20 TBC1D10C LIPN TENM1 INPP5D ANKRD44 GADD45B TMEM88 SLC11A1 TLR10 IL21R ADGRE3 HOXB2 CXCL5 AOAH AIF1 ITGAX DSE TMEM45A SH3BP5 ZCCHC2 ASB2 DUSP1 OSM IL3RA TLR4 PTPRJ HCST SLC26A4 NINJ1 GRB2 LILRA6 PTX3 DHX34 RNF169
Column: 41598_2022_17832_MOESM2_ESM.xlsx-Table_S2-Gene_Lists-Unnamed_1
Caption: Supplementary Information 2

Genes (229): KRTDAP MAL GNG4 DSC2 RNASE7 ADGRF4 SPRR1B SPNS2 TMEM40 KLK14 KLK12 ALOXE3 DLL4 FCHSD1 KPRP SFN EFNB2 PADI3 SACK1D PARD6B ARHGAP10 CLCA4 OPN3 GARRE1 SPINK7 AIF1L IVL SYNPO2L KRT24 FETUB HRNR PDE9A KRT6A IL36A ELOVL6 MERTK CEACAM1 KRT16 CYP27C1 PPP2R2C SPRR2A LYPD3 DUSP5 CGNL1 CSTA HOPX ANO2 SLC10A6 KLK13 NCCRP1 SPRR2B LAMA4 CRCT1 MUC7 NLRP10 INA KLK7 BLNK GPAT3 MSX2 RHCG PSG4 KRT1 PHLDA1 C6orf15 MYL11 DKK1 TP53INP2 DSG1 TINCR SLC15A1 TIAM1 CCL26 CRNN TPRG1 CYP2E1 HRH1 ALOX12B LCE3D TMPRSS11E IL36R KCNC2 CLDN17 SPINK6 CALB2 HEPHL1 ZNF365 NWD2 SERPINB2 TMPRSS11F PLA2G2F TREX2 LIPK CALB1 SOWAHC ANXA9 DSC3 KRT4 CTH CITED2 ACP7 TMEM86A CTSV GSDMA PRRG4 CRISP3 SERPINB13 TGM1 PNLIPRP3 KRT10 CRYAB CPA4 HTR3B PLCXD2 VSIG10L EPHX3 DLX5 SDR9C7 CCN1 IGSF5 KLK10 STRIP2 ZNF114 CHAC1 PPP1R3C DOCK3 NRIP3 TGM6 PIK3C2G RELN KLK6 EMP1 PRSS3 UPP1 SPRR2E LRAT ABLIM3 MPZL3 SBSN ATG9B EREG KRT6B AKR1B1 S100A7 S100A9 PRDM1 SPRR2D ABTB2 OVOL1 IL1RN TMPRSS11D SLCO4A1 IL23A TMPRSS11A ECM1 FOXO1 LORICRIN TMPRSS2 SMS PEA15 SLC39A2 RAET1L TMPRSS11B CDSN CST6 KRT80 ASPRV1 VWF SERPINB7 SPRR3 RNF222 FLG RUSC2 SPINK1 HSPB8 KRT13 CDKN2B CYP4F22 SPRR2G A2ML1 IL36RN OTUB2 FAM180A KLK5 SPINK5 KLK9 TSC22D2 ANO1 ELOVL4 IL17RB TRPV3 PLA2G4D SPRR1A PGLYRP3 DIO2 FLG2 P3H2 CNFN ALOX12 RND1 PRSS27 CEACAM7 MAP2 CERS3 CCNG2 LY6G6C ADAMTS9 ESAM WFDC3 HMOX1 NXPE2 KRT78 IL36G CNGA1 LCE3E BNC1 TMC1 SORBS1 CAMK2N1 MAF DSG3 SCEL CD109 CCNE1 PLCXD1 S100A8 YOD1 ESYT3 NDRG4
Column: 41598_2022_17832_MOESM2_ESM.xlsx-Table_S2-Gene_Lists-Unnamed_2
Caption: Supplementary Information 2

Genes (603): ACAT2 MTFR1 OCIAD2 TXNDC17 BRAP SLC35F5 TMEM263 LRRC8D IRAK4 CRNKL1 SCARB2 MBOAT2 GPR107 APLP2 CLOCK PCYT1A HMGXB4 ODR4 SLC9A7 CPNE3 YIPF5 GLCE DUS2 TXNDC15 PHF11 NOP14 TAF5L TTPAL CENPN RAPGEF5 CDR2 ATP6V1H CTH SC5D EFCAB14 GOLM1 EIF3I TIMM9 SLC35D1 LRATD2 ASH2L PRSS23 SLC35B1 SLC30A5 THRB ZPR1 ACP3 MALT1 SPG21 LMAN1 COPB2 MBD2 SLFN5 METTL1 TOR1AIP2 TMED2 ZC3HAV1 VTI1B POC1B PDE12 ALG5 CHIC1 ZNF562 SLC33A1 GSPT1 ESRP1 UFSP2 VPS45 DERL1 MRPS15 CYP7B1 ATP1B1 MCFD2 MFSD11 ADNP2 RPIA STAU2 CALCRL RAB6A KPNA6 COG6 MYO1D PPP2R5C IDO1 DCLRE1C MGST1 AGPS GOSR1 ITGB6 DNAJC10 PAWR MTMR12 C6orf62 CXCL17 MAPKAP1 NBPF3 IFRD1 SYTL2 MANSC1 CLIC4 SLC12A2 TM7SF3 HDAC9 PITRM1 DCTN5 LDHA DHRS7 ENTPD3 GGPS1 FKBP7 COG5 STS ELAPOR1 KLHL2 SLC44A1 SPINK5 HACD2 ATP13A5 EPCAM DISP1 MREG TMEM62 RIOX2 CYB5B TMTC2 SLC38A1 YIPF6 RAB8A RIPK1 ARFGAP3 CILK1 RAB22A ZNF706 CNIH1 RTRAF XPNPEP1 RAPGEF2 DOCK9 PGM3 FGD6 NLN OSER1 RNF217 SLC10A7 MAGT1 ERLEC1 TBC1D8B UXS1 LYN SLC16A9 PAFAH1B2 MESD PI4K2B LGALSL ZNF860 TMOD3 CPEB4 LRCH1 UBXN8 AP2B1 SUCO CDV3 SLC1A1 DYNC1LI2 CRLS1 UAP1 ADI1 ITGAV SCO1 TTC19 FAHD1 LSG1 RCN1 NCSTN FBXO34 GFPT1 TIPARP TMEM167B INPP5F TMEM167A MPC1 ST7 PARP1 BZW1 EIF4G2 RIDA ENDOD1 LDAH ARIH1 BEX4 PLA2R1 ATP5F1E SNTB2 ATP6V1G1 BMP3 FBXO32 ZNF280C AP3B1 TM9SF3 AP1G1 SCP2 CISD1 GPR180 HSPA5 SEC61G TMEM39A CCNG2 TDP2 PTS MPZL3 SAR1B LARP1B ELOVL5 NEDD9 DERL2 TCEAL8 CLCN3 SLC31A1 SCFD2 DORIP1 KLHL5 LYZ SLC16A7 PEA15 ATP7A SMIM14 SELENOI CTSC CP OXSR1 CYP2C18 MSMO1 DNAJB9 CTR9 KLRF1 UBE2Q2 TMEM41B NSUN2 AVL9 PDIA6 ALG2 DHX8 RWDD2A CHMP3 DCUN1D4 SEC62 GDI2 UBE2K SENP5 DNAJC1 UTP14C FICD SPCS3 RHBDL2 COG3 COX15 FDFT1 PGRMC2 STEAP1 SMAD1 SSR3 EXOC6 UFD1 SRP72 TUT7 ARHGEF9 TSPAN1 URI1 TCF4 ELOA LIN54 FBXO25 TMTC4 SLC35B3 GOLT1B MIA2 HSPA13 RALBP1 TRAPPC2 SLC17A5 ASAH1 DNAJB11 MED18 SWAP70 RASEF LMAN2 B3GALNT1 PAK2 L3MBTL3 FAM177A1 PGBD2 VANGL1 LPAR1 SAR1A PNPO TRIM5 FUCA2 RRAGD CPD CCSER1 FNBP1L SLC25A16 PSME3 SEL1L3 GABARAPL1 METTL9 C1GALT1 RNF145 STARD4 SSR1 MED8 E2F6 PPP2R2A SLC37A3 LIPH TPD52L1 EXD2 TSPAN3 NPNT ARL15 CDC42BPA TFG SEC63 PSMD11 NOL10 EIF2AK1 PRKAA2 HSP90B1 FOXJ3 FBXO16 XPO7 MITF CALU TMEM87B CANX WASHC5 CEACAM7 HECW2 POP1 CHRAC1 IDE MFSD6 INPP4B TMED10 FOLH1 HMGCS1 USO1 RABL3 PARP4 ACOX1 OGFOD1 FAF2 TMEM64 MKRN1 NAALADL2 TIMCC USP14 ERMP1 MCTP2 TMEM192 SRPRB SMARCC1 KPNB1 SLC44A3 IDI1 MRPL17 RSPRY1 RTF1 ACBD3 GPR160 SNAP23 RAB27A KIF16B TXNDC9 AGA TSLIG3A ZCCHC17 NIBAN1 MMGT1 DCAF10 SAMD12 AHCYL2 TMEM117 RAB2A PPFIBP2 SGPL1 IARS1 NNT PDP1 AAGAB CEMIP2 GALNT3 SMNDC1 ZNF217 TSEN15 ARF4 ARL1 PSMD5 HMGN4 STRAP MLLT3 STYK1 PRRC1 TPT1 UROS LAMC1 REXO2 SEC23IP SELENOK PRKAG1 ENTPD7 TMEM165 TGFA OXCT1 CROT TMPRSS11E DHRS9 SH3BGRL2 URB2 LRRFIP2 MRPL47 PRKAG2 SHTN1 UGCG UGP2 PON2 ANO6 RNF144B KDM5B MGAT2 AGTPBP1 SEC23B STK38L COX18 FAM107B HERPUD1 SIRAL1 NGLY1 SEC11C STK39 UBXN2A GHITM AIFM1 RARS2 MFSD1 DTWD2 FKBP14 SLC16A4 YWHAZ ALG14 ARV1 ZNF436 NEBL ENTPD5 CORO1C PLPBP APAF1 EMC3 EPRS1 ELL2 FUCA1 NRBF2 LURAP1L KCTD14 UGGT1 SUV39H2 TGFBR1 MORC4 CLINT1 SEL1L ACE2 TTC3 PAM TXNL1 NTN4 PPCS CDK6 C1orf198 C6orf120 ETFA HDIP1 VPS26C TMEM9B KIF23 CATSPERB CEP15 OSTC CHCHD2 RDH11 SRP54 MACO1 EMC7 BMAL1 GEN1 MANBA WASL DNAJC3 VEZT RRP36 IFNAR1 GNL3 HEBP2 HEPACAM2 SVIP WWP1 PTPN13 ARCN1 BAG5 ACVR1 VKORC1L1 STATH TSLIG1 SLC41A2 CPT2 SLC20A1 RNF8 SF3B5 STT3B SIAE MTDH DLG3 STX18 MRS2 PALLD GOLGA5 MID2 NIPAL2 IBTK CLTC CHMP4C ALG11 CYB5R4 TOM1L1 FUT8 PLPP6 EIF2B1 MCUR1 NAPG ATP10D GMEB1 PSMD1 ZMAT3 ZFYVE9 EI24 TOP1 ASPH STAM ELP3 NRDC ETV1 EPB41 RAB38 PIGN SNAP29 FBXO30 ACTR8 SLC25A32 PPP4R3A PHKA1 VTCN1 C14orf119 TMEM71 MAPK6 NCK2 STN1 SLC35A1 RNF170 RAB14 GTF3C4 BMPR1B LEO1 FAM135A RIT1 FRK CCNC HMGCR BABAM2 RAP1A TMPRSS11A STT3A ELOVL7 TIGD2 SLC26A2 DARS2 CARNMT1 PPM1B REEP3 PTRH2 S100A10 UBQLN1 AK3 GPD2 USP38 SMPDL3A IRAK3 RHOA VMP1 GUCY1A1 TM2D2 TAOK3 VPS37A MGAT4A EIF3H
Column: 41598_2022_17832_MOESM2_ESM.xlsx-Table_S2-Gene_Lists-Unnamed_3
Caption: Supplementary Information 2

Genes (235): IL1B MSR1 MNDA TNFAIP2 EMP3 ENG FCGR2A DYSF CLEC7A ITGB2 SIRPA LILRB3 S100A8 TYROBP FLNA SELL TBXAS1 CXCL16 RTN1 PTPRE TLR4 TNFRSF1B SLC15A3 ITPRIP SCD LHFPL2 ADGRE5 FGR SGPP1 S100A9 AMPD2 VIM STX4 ZEB2 SGK1 RAB20 C1orf162 MS4A4A COLGALT1 ITGA5 HVCN1 DOK2 ITGAM CCL2 SDS SRGN SLC2A3 LAPTM5 LILRB2 FNDC3B IL1R2 BTK MMP9 PPP1R18 RAP2C KCNJ15 IL17RA CSF1 ADCY7 PSAP PLAUR APOC1 CCRL2 BCAT1 NLRP3 CEBPB KCNAB2 PPARG EHD1 IGSF6 CST7 FLOT1 TAGAP PLA2G7 TFRC CREB5 CHSY1 SOD2 LCP2 MAFB SNX10 CTSZ SLC11A1 PLK3 PILRA CYBA LSP1 CD163 ASAP1 TNFRSF10D LST1 CXCR4 WDFY4 FPR2 RASSF3 ARHGAP10 LRRK2 CYTH4 MRAS PTPRO RNF149 CD14 ZNF438 MXD1 SLC1A3 WAS LILRB4 LGALS1 THEMIS2 CXCR2 ALOX5 ARRB2 NPL ACSL1 LPCAT1 LITAF DENND3 NFKBIA SAMSN1 RGS2 FABP4 NCF4 PLAU CCR1 HCAR3 PIK3AP1 PIP4P2 TLR8 IGF2R RASSF2 CTSB C3AR1 COTL1 FGD3 SPI1 SLC37A2 PLXND1 TLR2 TPP1 PAPSS2 CAPG FPR1 MYO1F CD36 VSIG4 HMOX1 CD93 RHOG FMNL1 PI3 CD300A BID FLVCR2 MCOLN1 FANCA LILRB1 MPP1 DENND5A EMILIN2 GPNMB TNFRSF10C HCK SLC31A2 ACP5 OLR1 ALOX5AP CTSL PTGS2 TREM1 AQP9 FCER1G PIM1 BACH1 AP1S2 FCGR3A NCF2 FERMT3 BCL2A1 S100A4 CSF2RA LY96 PIK3R5 PTPN6 IFITM2 IL18BP MME TLN1 IFNGR2 CHI3L1 SLA SLC16A10 PLIN2 KMO TGFB1 LILRA6 CSF2RB PHACTR1 C1orf54 CPM SGTB TRIM25 CLEC4A IRAK2 TRPV2 IL1RN NAIP NFKB2 ST3GAL1 G0S2 FBP1 SERPINA1 KBTBD8 TIMP2 NABP1 SLC25A37 ITGAX PTK2B CD300LF SYK PDE4B ADGRE2 TTC7B SLC43A3 MICAL2 IL3RA CD83 CXCR1 UBASH3B PLEK SSH2 ICAM1 FN1 SIGLEC10 MOB3A CSF3R
Column: 41598_2022_17832_MOESM2_ESM.xlsx-Table_S2-Gene_Lists-Unnamed_4
Caption: Supplementary Information 2

Genes (221): GPCPD1 TSPAN5 ABCA12 KCNE3 RAB7A TNFRSF10A KCNK1 TCN1 PPTC7 FERMT1 ANKRD22 FAXC FER1L6 SDCBP2 N4BP1 NSF IPPK FBXW2 ADGRF1 ADAMTSL3 BDNF P2RY1 KRT10 AP4B1 CARD6 MEGF9 ANXA3 LDLR MUC21 ARID5B JOSD1 MCCC2 STX3 B4GALT4 MYO5C SLC25A15 PLEKHH2 CTNNA1 CHP1 IGSF11 UPK1B TMEM51 BCL2L15 TUFT1 SRPX2 CS FAM20B MAN2A1 TGIF1 GALNT5 CYP2R1 KRAS KNOP1 PITPNA ANKRD17 CERS3 GJB4 ARFGEF2 PGD HAS3 PITPNB ZNF552 VPS13D SYTL4 STAMBP PITPNC1 ATL3 ABRACL KRT6B SP1 C1orf116 PIK3CB CYP3A5 CSTA SLC2A1 PLEKHG1 THBS1 CCDC6 TLE4 TAPBPL KLF4 ASNS BLTP3A B4GALT5 MAPK1IP1L GSDMC ERO1A PHLDB2 PLCE1 GDF15 GYG1 S100A16 RAB11FIP1 SERINC5 DPYSL3 PAFAH2 BRI3BP ALDH1A3 MLKL REL MYO5B FAM120A MRPS18A MTHFD2 DCBLD1 B3GALNT2 COXFA4L3 CAP1 CXCL14 SH3D19 CTPS1 TFAP2C EIF4E2 CHMP7 SNX1 E2F3 PHLDA1 DUOXA2 FCHSD2 DUOX2 SCEL SNX9 BMAL2 SH2D4A TRIM38 ACER2 SOWAHC S100A14 FAM3B IFNAR2 LRRC28 ATIC GABRP MARCHF3 ECT2 PRELID2 VCP MAPRE2 GPRC5A NPC1 PREP ACSL3 IL18R1 SQOR TMPRSS2 TAB2 CCNYL1 PAX9 MUC13 EIF4EBP2 AKIRIN2 TTC13 PDK1 LPCAT3 PSME4 MACC1 NUDT15 EPHX4 GARS1 RAP2B NOCT ATP8B1 RAB27B CEACAM1 CEP85 ELOVL6 SMAP1 RTKN2 AMMECR1 KLF3 ATP10B FA2H CEACAM6 FAM120AOS SERPINB8 STK38 YWHAG LPP PDE10A ZSCAN29 ARHGEF3 TXN SP140L EHD3 TCEAL9 NPEPPS TJP2 SERHL2 DHX35 RNF19B FHL2 ITPKC ADAM9 MYOF VCF1 KLHL42 SPATS2 ACTG1 ANKRD36C GUCY1B1 ITPRID2 RNF152 CDC6 UBP1 RPS6KA3 SECTM1 VEGFC SELENOS PRDM1 NRP2 ARMCX6 BCL2L14 ELF3 DSG3 TBC1D7 MB21D2 TUBA1C TP53I3 ASAP2 FUT2 MAL2
Column: 41598_2022_17832_MOESM2_ESM.xlsx-Table_S2-Gene_Lists-Unnamed_5
Caption: Supplementary Information 2

Paper: PMC9615627
